Paper: PMC10035236
Source: Rummagene, which extracts columns of genes from supplementary tables. Genes are given as human symbols even where the study used another organism, and not in the table's order.

Column: 12967_2023_Article_4057.nxml--Unnamed_0
Genes (14): KIT, BRAF, IDH2, PIK3CA, IDH1, MET, PDGFRA, RET, CDK4, FGFR3, ERBB2, KRAS, EGFR, CDK6
